Paper: PMC10806268 (part 152 of 167)
Source: Rummagene, which extracts columns of genes from supplementary tables. Genes are given as human symbols even where the study used another organism, and not in the table's order.

Column: mmc5.xlsx-h_all_v2022_1_Hs_symbols-Unnamed_1044
Genes (124): ABCD3, ABHD4, ABTB1, ADAMTS1, ALKBH8, ALPK1, ANLN, ANO2, ARRDC3, ARTN, ASXL2, ATP6V1B1, ATXN2, AURKA, BGLAP, BRCC3, BRIP1, CALCOCO1, CAPN1, CAPN3, CARD19, CASP1, CAT, CCDC102B, CCDC47, CCNH, CDC5L, CHMP1B, CHRD, COA1, CPEB4, CWC15, DEFB116, DPYSL5, FEM1A, FIG4, FRMD8, FZD5, H2AZ2, H3C8, HECW2, IQGAP1, IRS2, ITCH, KMO, KRTAP12-4, MAVS, MED1, MTG1, MUC15, MUL1, NCK2, NPHP1, NRN1, NSDHL, PARP6, PCDH15, PDK2, PDK4, PENK, PITPNM1, PKM, PLOD3, POF1B, POU4F2, PPARA, PPARD, PPIA, PPP1CA, PRDM1, PRKCI, PSMB9, PSMC6, PXDN, RAB11FIP1, RAB33B, RASA1, RBM3, REG3A, RELN, RLN2, RNF113A, RORA, S100A12, SAP30L, SELENOS, SEMA6A, SLC26A6, SLC35C1, SLC4A8, SLMAP, SOX17, SOX2, SPIRE2, SRI, SRPRA, SRSF6, SUFU, SYNJ2BP, TAS2R9, TBL1X, TBX1, TESC, TGFB1, TMEM109, TMEM38B, TNFRSF18, TNIP2, TNS1, TRERF1, TRIM61, TRMT61B, TRPV1, TSPYL2, TWF1, TWIST1, TXNDC15, UNC45A, VAMP2, VARS1, VCP, WNK1, ZNF205, ZNF320

Column: mmc5.xlsx-h_all_v2022_1_Hs_symbols-Unnamed_1045
Genes (125): AARSD1, ABCD4, ABCG2, ACRBP, AGK, ANKRD50, APH1B, ARHGEF2, ARRDC3, ATP5F1C, AURKAIP1, BCL6, BCR, BLM, BLOC1S5, BMP4, BTG4, CAPN3, CAST, CAV1, CBL, CEACAM1, CELSR1, CSPP1, DDX24, DEFB115, DTNBP1, EGLN1, EMILIN2, ENPP1, F11R, FAM20C, FGF18, FSD1, G3BP2, GREB1L, H2BC6, INO80E, IRX6, JCAD, KAT2B, KCNK9, KLK15, KRTAP10-3, LGR4, MAP3K12, MGARP, MYO3A, NCOA1, NFKBIZ, NHERF4, NKX2-5, NOLC1, NPHS1, NUF2, NXN, OR1D4, PABPC1L, PAX8, PCDH10, PER1, PGLYRP1, PIH1D1, PLA2G4A, PPARD, PPARG, PPHLN1, PPP2R5B, PPP3R1, PRKCI, PRKD1, PRKG1, PRKRIP1, PSEN1, PSMB10, PTK6, RBM4, RFPL4AL1, RIN2, RMDN3, RPH3AL, SAA1, SCD, SCG2, SEL1L, SELENOS, SEMA3G, SERINC1, SERPINB6, SKP2, SLC25A20, SLC25A23, SLC25A46, SLC6A1, SOCS3, SOX4, SSR4, STX5, TAF3, TAS2R8, TASL, TBP, TBX2, TELO2, TET1, TGFB1I1, TMBIM4, TMEM53, TPM4, TRIM21, TRIM75, TRPC7, TRPM4, TRPV4, VAMP7, VIL1, VIM, VPS35L, VSNL1, WDR48, ZBTB4, ZDHHC16, ZGPAT, ZNF208, ZNF44

Column: mmc5.xlsx-h_all_v2022_1_Hs_symbols-Unnamed_1046
Genes (122): ADGRE3, APPL2, ARHGAP24, ATP6V1G1, BCL2, BEND3, CAMK1D, CASP1, CASP8, CAV3, CBFA2T2, CCL3, CCND1, CCNT1, CD4, CDC20, CDC6, CDK5R1, CPLANE2, CRELD1, CSNK1G1, CTNNBIP1, CXCR4, DDR1, EAPP, EPPIN, ERGIC1, ESRP2, EZR, FBXW7, FNIP2, FXR1, GOPC, GPS1, GRIN2A, HAND2, HS6ST2, HSP90B1, IRS4, IRX3, ISLR2, JAM3, KCNAB1, KLHL24, KLK4, KRTAP6-3, LBP, LMTK1, MAGEF1, MAPK1, MED1, METTL18, NEK11, NPPA, OGDHL, OR2B8, OXCT2, PAF1, PAK6, PANK1, PANX2, PARP11, PC, PDCD1LG2, PDPK1, PEX2, PGK1, PID1, PIP4K2B, PITPNM2, PKN1, PPARG, PPP1CB, PPP3R1, PPP3R2, PREX1, PRKCQ, PTRH2, REEP2, RFX8, RHOF, RNF2, ROGDI, RPS3, RPTOR, SAP30, SCEL, SERPINB3, SERPINE2, SGTA, SLC1A1, SLC25A31, SLC39A7, SLC4A1, SLC6A2, SOX5, SPINK7, SRL, STX17, STX1A, STYX, SUPT20H, SYN1, TAS2R7, TBC1D14, TBL1XR1, TBX2, TBX6, TCTN2, TIMP1, TNN, TRAT1, TRPM4, ULBP2, VAMP8, VMA22, WARS1, WNT1, WWOX, ZCCHC17, ZFP36L1, ZNF213

Column: mmc5.xlsx-h_all_v2022_1_Hs_symbols-Unnamed_1047
Genes (127): ACTN4, ADAMTS9, AHI1, AHNAK, AP5Z1, APH1B, ATP13A1, AVPR1A, AVPR1B, BCL2, BICD1, BORA, BRD2, C4A, CASP2, CBLB, CCL11, CHMP3, CHMP6, CLEC4A, CLEC7A, CYBRD1, DDX4, DHX32, DIP2B, E2F8, EIF4H, FEZ1, FGF17, FGF23, FZD5, GAL3ST2, GOPC, GREM2, H3C13, H4C6, HAUS3, HESX1, HINT2, JCAD, LCK, LHX9, LRP8, LRRN1, MAD1L1, MAPK3, MICAL2, MKS1, MUC17, NAF1, NCAPD2, NELFE, NEURL1, NKX1-1, NLK, NOX5, NPPB, NR1D1, NRAS, OGT, OTUD4, OTUD5, PAPSS2, PCBD1, PDCL3, PER2, PEX5, PHF1, PHIP, PIGR, PLA2G10, PLD1, PPARA, PPP1CC, PPP5C, PRKCQ, PRKCZ, PRPF39, PSMC1, PSMF1, PTN, RAB25, RDX, RHBDD1, RHBG, RIPK4, RRN3, RSF1, SCN1B, SIRT6, SLC1A2, SLC22A17, SLC2A10, SLC4A9, SLC6A3, SLC9A7, SMO, SOAT2, SOX9, SPAG9, STAU1, STC2, STRADB, STX3, SUCNR1, SULT1A3, SYN2, TAS2R13, TBC1D14, TBX15, TBX5, TIMP2, TMEM107, UBA1, UBA52, ULBP1, VIM, WDR35, WNK4, WNT2, WWC3, ZFP14, ZMYM4, ZNF214, ZNF335, ZNF674, ZNF703

Column: mmc5.xlsx-h_all_v2022_1_Hs_symbols-Unnamed_1048
Genes (129): ACSL5, ADCK1, ADGRV1, ADTRP, AKIRIN1, ALS2, ARHGAP24, ATP13A1, ATP13A3, ATP2A2, BIRC7, BRPF1, CALR, CAMSAP3, CASQ1, CCDC40, CCL19, CCNT2, CD40, CDC123, CEACAM1, DMRTA2, FASTKD4, FEV, FEZF2, FGF16, FRAS1, GOPC, H2BC17, HDAC8, HHIP, HS2ST1, HYAL2, IQSEC1, IRX3, KDM4A, KLRF1, KRTAP2-4, LARP7, LCN2, LMO3, MAP9, MEAF6, MPHOSPH8, MUC3A, NDFIP1, NOD2, NRP2, ODAM, OTUB1, PABPN1, PAPSS1, PARL, PCBP2, PCCA, PDE8B, PDP2, PEG3, PHIP, PIDD1, PIP, PLOD1, PLXNA4, POLDIP3, PPBP, PPID, PPP1R9B, PPP3CA, PRKCA, PRKDC, PROK2, PSMB11, PSMC2, PTAFR, PTK7, PTN, PTPN1, RDX, RECK, RETN, RGMA, RHBG, RNF39, ROBO4, RPS6KA3, SCARB2, SCG2, SDCBP, SERPINB6, SET, SETDB2, SLC1A3, SLC25A18, SLC6A4, SNCA, SNIP1, SOX10, SOX7, SPPL2A, SRPRB, STEAP3, STIM1, STX4, STYXL1, SULF2, SUPT7L, SYNDIG1, SYP, TAF1, TAS2R10, TBX3, TBX6, TFEB, TIMP3, TLR9, TMEM38A, TRIM27, TRIP6, TWSG1, UBE2A, UGT1A1, VLDLR, WNK3, WNT3, XDH, ZBTB26, ZMYM3, ZNF215, ZNF530

Column: mmc5.xlsx-h_all_v2022_1_Hs_symbols-Unnamed_1049
Genes (129): ABCG4, ABHD4, ACTN1, ALYREF, ATAT1, ATP13A1, AURKA, BCAS3, BMP5, C4B, CALR, CARTPT, CASP3, CASP4, CBFA2T3, CC2D2A, CCL1, CCL24, CCNL1, CD3E, CLMN, CPLANE2, DCLRE1A, DDX28, DHX37, DMAP1, DTNBP1, EPB41L5, ERRFI1, ESF1, FAM20A, FANCM, FEM1A, FEV, FGGY, FOXP3, FXR2, GPRC5A, H3C6, HLA-B, HNF1B, IFT140, IFT74, IL33, ILRUN, IRF2BPL, KCNK16, KDM3B, KLHL22, LCP1, LRRC59, MAPKAPK2, MAPKAPK3, MCMBP, MED9, MESP1, MRPL20, NEUROG2, NLRX1, NPPC, NRP1, NRP2, NSFL1C, NUP107, OGT, OR2A4, PAGR1, PAK5, PAN2, PARP6, PCCB, PDCL3, PDK4, PIK3C2B, PITPNA, PLOD2, POU3F2, PPARD, PPP3CB, PRKCZ, PROK1, PSG9, PTEN, PTPN2, RAB23, RAPGEF2, RELA, RGS18, RGS4, RHOU, RNF135, ROBO2, RPS19, RPS29, SLC2A4, SLC44A2, SLC52A2, SLC6A6, SORL1, SOX11, SPHK1, SPX, ST8SIA2, STX5, SYPL1, SYVN1, TAF9, TAOK1, TAS2R14, TASP1, TBC1D10A, TBX15, TBX20, TIMP4, TIPIN, TPST1, TRIM44, TRPM8, TRPV2, UBE2B, USP47, VTN, WNT5A, XPNPEP1, ZBP1, ZMYM6, ZNF217, ZNF317, ZNRF1

Column: mmc5.xlsx-h_all_v2022_1_Hs_symbols-Unnamed_1050
Genes (124): ABCC8, ABCG1, ACOT1, ACOX1, ACTB, ALKBH1, ARAP3, ARRDC3, ATAD5, ATP13A1, BDKRB1, BMP4, C1orf56, CAD, CASP5, CASQ2, CASS4, CBL, CBX6, CCL2, CDC16, CDC73, CELF4, CEP290, CEP97, CLEC4A, CMPK1, COLEC12, CPTP, CRLS1, CX3CL1, DDIT4, DET1, DIRAS3, EIF4A3, EXOG, FNDC4, FRMD1, GAL, GDF15, GPAM, H2AC12, HASPIN, HOPX, IGSF9, ITGA1, KCNAB2, LANCL2, LCP2, MAPK7, MBOAT7, MCOLN3, NCF1, NEUROD6, NEXN, NHEJ1, NLRP2, NOX5, NRAP, NRDE2, NRP1, NSMCE4A, NSUN2, OTUD3, PARP10, PCF11, PDPK1, PIGQ, PIK3C3, PIWIL1, PLCB2, PLSCR1, PLXNA3, PPP3CC, PRDM8, PRKCD, PRKDC, PSMC3, PTPN1, QTRT2, RAMAC, RCC1L, REST, RHBDF2, RHCG, RNF111, RNFT2, ROS1, SAMD4B, SCYL3, SEMA3E, SEMA4G, SFPQ, SIX4, SLC25A23, SLC44A2, SLC50A1, SNX4, SOX15, SRC, STK11, SYT1, TAT, TCF3, TCF4, THADA, TMEM120A, TMEM63C, TMF1, TRAPPC1, TREM2, TRIM44, TRPC4, UBP1, UQCC2, USP44, VWF, WDR1, WNT6, YJU2B, ZFP36, ZMYM5, ZNF223, ZNF529

Column: mmc5.xlsx-h_all_v2022_1_Hs_symbols-Unnamed_1051
Genes (128): ABCC11, ACKR4, ACOT6, ADAP2, AFAP1, AKIRIN1, AKIRIN2, ATP2B1, AURKC, BBS4, BECN1, BLK, BMP6, BNC2, BOC, C4B, CABP4, CAMK1G, CCDC51, CCL3, CCN4, CCNJL, CCNP, CDC27, CFHR5, CHEK2, CHMP1B, CHRNA9, CNBP, CPSF7, CXCL12, DERL3, DPH7, EIF4H, FOXN1, FUZ, GAL, GBF1, GHRL, GLRA3, H4C13, IRX3, ITM2C, JPH2, JPH4, KAT2B, KCMF1, LANCL2, LARGE1, LEP, LRRC4C, MAGI2, MAPK8, MEF2B, MYDGF, NECAB3, NKRF, NR1H2, OTUD7A, PARL, PARP9, PEX14, PIK3CA, PIK3R3, PIP4K2B, PITHD1, PKMYT1, PLEC, PMM1, POU3F3, PPARG, PPIA, PPP1R15B, PPP1R1B, PPP3R1, PSMC4, PTGDR, PTPN2, PTPN4, PXK, PYM1, RBAK, RET, RHOT1, RNF126, RPA1, RTEL1, S100A7, SETD1A, SF3A2, SFRP1, SHTN1, SIPA1L2, SLC25A2, SLC2A10, SLC35B3, SLC35F6, SLC39A7, SLC5A5, SLC6A11, SOX12, SRRT, SST, ST3GAL4, SUDS3, SYT4, TAOK1, TAPBPL, TBC1D10A, TBL1X, TBX3, TCF7, TERF2IP, TESMIN, TET2, TMEM231, TMEM63C, TNF, TRIM17, TRPC6, USP3, VAMP1, VKORC1, VPS4B, WNT7B, ZNF224, ZPR1, ZWILCH

Column: mmc5.xlsx-h_all_v2022_1_Hs_symbols-Unnamed_1052
Genes (127): ACOXL, ADGRB3, ADIPOR1, ADIPOR2, ANKRA2, ANXA9, BCL6, CALR, CAMKV, CAPN5, CASR, CASTOR1, CCL3L1, CDC34, CDK12, CDK5R1, CEP76, CFB, CHD3, CLIC5, CNOT8, COQ6, CORO2A, CSDE1, DMAP1, DNAJC10, DOCK6, DPEP2, ELOC, EPB41L4B, EPS15L1, GATAD1, GJC2, GPR157, H2AC15, HEATR1, HERPUD1, HMBOX1, HNF1A, HYAL2, IFNA14, IRAK4, IRX1, JAGN1, JPH2, KRTAP2-2, LAS1L, LDB1, LFNG, LHX3, LIME1, LRRC7, MAP3K13, MAPK1, MARCHF7, MASTL, MBTD1, MED1, MED18, MED9, MFN2, MICALL1, MYDGF, NAE1, NMUR2, NOP58, NOX5, NR0B2, NRTN, OTUD5, PDGFC, PDGFRA, PFDN5, PIK3CB, PINX1, PIP5K1A, PLA2G6, PMM2, POLR1C, PPIB, PPP3R2, PPP4R4, PRDM1, PRKACA, PRKCE, PSMC5, PSMD9, PTGDS, PTPN2, RFPL1, RPAP2, RPL29, RTN4, SEC13, SEMA3F, SESN2, SFRP2, SHH, SLC25A22, SLC4A11, SLC6A12, SLC8A2, SP1, SSTR1, ST6GALNAC5, SVIL, SYT5, TBL1XR1, TBX20, TCF7L2, TNFAIP1, TNFRSF19, TNFSF14, TOX, TRIM11, UAP1L1, UNC119, USF1, VAMP2, VARS2, WNT8B, WWOX, ZCCHC3, ZCWPW1, ZNF225, ZNF276, ZNF703

Column: mmc5.xlsx-h_all_v2022_1_Hs_symbols-Unnamed_1053
Genes (127): ACTR3B, ADCY10, AIDA, ALDH1A2, AMDHD2, AP3B1, ARHGEF7, ATP7A, ATP8A2, B4GALT2, BCL3, BOLA2, CALB1, CARS1, CASP8, CCDC8, CCL4, CCNA2, CD28, CDC42, CDH23, CEP63, CHMP6, CLMN, CLPB, CTNNBIP1, DAP3, DGAT2, DLL4, DMAC2, E2F8, ELOB, ETAA1, GATAD2A, GID8, GIT2, GJC2, GP6, GPR68, GSDMD, H3C11, HDAC11, HDAC9, HES4, HNF1B, JADE1, KIF13A, LGALS1, LIN37, LRRTM4, MAFB, MAIP1, MAP2K1, MAPK3, MAPK9, MARCHF9, MBTD1, MLST8, NCK2, NDNF, NLGN2, NLRC5, NPLOC4, ORM2, OTUB1, PCDHB16, PDCL3, PDGFRB, PGR, PIK3R1, PIWIL2, PLA2G6, PNOC, PPBP, PPID, PPM1A, PPP5C, PREX1, PSMC6, PTPN11, RBM23, RBX1, RGN, RGS8, RHOJ, RNF185, RNF4, RPGRIP1, RPS6, SCX, SERPINB4, SKOR2, SLC30A10, SLC39A10, SLC6A13, SLC8A1, SLIRP, SMURF1, SMURF2, SNX6, SPINT1, SPTBN4, SSTR2, STK26, TAC1, TBC1D10A, TBCA, TEAD2, TNFAIP3, TNFSF13, TNN, TP53I3, TRMT6, TULP1, UBASH3B, UBE2E3, USF2, VAMP7, WFS1, WNT10B, YBX1, ZEB1, ZNF226, ZNF580, ZNF730, ZNF804A, ZSWIM8

Column: mmc5.xlsx-h_all_v2022_1_Hs_symbols-Unnamed_1054
Genes (123): AHI1, ALG8, ANKHD1, ANKRD50, ARHGEF28, ARNT2, ATP10A, ATP5PO, BCAR3, BCL6, BGLAP, BMP5, BTG2, BTK, CAMK1D, CARD11, CCL5, CCNA1, CEP192, CHRNA9, CHST9, CLTRN, CNTN2, CRADD, CUBN, DCLK1, DEGS1, EBPL, ENC1, ENPP1, ESS2, FBXW7, FERMT1, FIS1, GALP, GCFC2, GJC2, GRHL3, H2BC9, HAMP, HERC5, HORMAD1, HS3ST3B1, IGDCC4, KDM2B, KMT5A, LATS1, LDB1, LEPROT, LGALS3, LGR4, LRRC19, LUC7L2, MACROH2A1, MAP2K2, MAP2K5, MAP3K20, MCPH1, MMP20, MSL2, MYO3A, NDE1, NIPAL2, NIPAL3, NKAIN1, NOX5, NR0B2, NTF4, NUP85, OBSCN, ORM1, P3H1, PHB1, PIK3R2, POU4F1, PRKACB, PSMD1, PTPN11, QKI, RAB1A, RAB8B, RFT1, RIC1, ROCK1, RPP21, SCUBE1, SEL1L, SEMA6A, SIAH2, SLC17A7, SLC25A11, SLC35F6, SLC39A10, SLC8A2, SLC8A3, SPATA7, SPHK1, SRC, SRSF2, SSTR3, SULF2, SYK, TBCC, TCF3, TESC, THOC1, TM9SF4, TMEM204, TNFRSF1B, TNFSF9, TOLLIP, TRAPPC1, TRIM11, TRIM8, VDR, WDR76, WNT11, WRN, ZFYVE28, ZNF219, ZNF227, ZNF335, ZNF750

Column: mmc5.xlsx-h_all_v2022_1_Hs_symbols-Unnamed_1055
Genes (127): ABI3, ACTC1, ADAM9, ADAMTS12, ADGRV1, AKAP17A, ANKRD27, APLN, ATP13A3, ATP8B2, ATR, AVPR1B, BAIAP2L1, BMP7, BRCA1, CAV1, CCL7, CCNB1, CDC73, CEACAM1, CLDN5, CNOT9, CNTN5, COG3, COG7, COQ8B, CREB3L3, CRIM1, CRTC3, CST7, DEFB130A, DSN1, DYNC2H1, EIF2AK2, EIF2AK3, ERCC6L, FIGN, FKBPL, FOSL1, GABBR2, GATAD2A, GRAMD1C, GUF1, H3C1, HAMP, HEPH, HS3ST3A1, HSP90B1, KLF4, KRIT1, KRTAP10-4, LGALS4, LGI1, LHX5, LIPK, LOXL3, LRRC59, LZTFL1, MAGT1, MAP2K6, MAP7D3, MCOLN1, MMP27, MOSPD1, NIPAL3, NSD2, NTRK1, NUP85, ODAD2, OTUD5, PCK1, PECR, PEG3, PELO, PHF2, PKD2, POGLUT2, PPP1CC, PPP1R11, PRKAA1, PSMC5, PSMD2, PTPN14, PTPN6, RAB22A, RAB2A, RBMX2, REC8, RHOXF2, RNF125, RP1, RPS6KA2, RTN4, SEC16A, SELENON, SHISA7, SKIL, SLBP, SLC26A4, SLC30A6, SLC6A4, SLC8A1, SSTR4, STK26, SYDE2, SYN2, TBCD, TCF21, TCF7, TESC, TMC5, TNFSF14, TRIB3, TRIM62, TWF1, UBE2E1, UNC93B1, VPS25, WDR48, WNT10A, WNT9A, XPC, ZMIZ1, ZNF112, ZNF410, ZNF487, ZNF668

Column: mmc5.xlsx-h_all_v2022_1_Hs_symbols-Unnamed_1056
Genes (123): ACTR5, AKT1S1, ANKRD27, ANKRD53, ANTXR1, ASXL2, ATP10D, ATP8B4, BAD, BCAS3, BCR, BMP2, BMP6, C2CD2L, CARF, CASR, CAT, CAV2, CBS, CCL1, CCL8, CCNB2, CHRNA10, CISD1, CLEC1B, CLOCK, CPNE3, DDIT4, DDX60, DEFB126, DEFB130B, DEPTOR, DMRTA2, DYNC2H1, E2F8, EDEM2, EIF4E2, EXOSC9, FGF19, FMNL1, GDF5, HACD1, HAUS2, HMHB1, IFT80, KIF14, KRTAP10-1, L2HGDH, LAMTOR1, LGALS9, LIPN, MAP2K7, MAP3K20, MAPK7, MCOLN1, MRPL57, NANP, NKX3-2, NR2C2AP, NSMCE3, NT5C3A, NTN3, PCK2, PDLIM4, PECAM1, PID1, PIGO, PITX1, PPARD, PPM1B, PPP1R10, PPP3CA, PRKAA2, PRNP, PSMB3, PSMD3, PTER, PTPN11, PTPN6, PTPRC, RAB5A, ROBO1, RPS6KB1, RTRAF, SCYL1, SCYL3, SELENON, SEMA4A, SESN2, SHISA9, SIX4, SLC11A1, SLC28A3, SLC41A2, SLC44A4, SLC8A3, SRF, SSTR5, STEAP4, STIM2, TAP1, TBCE, TCF7L2, TCTN1, TDG, TENT4B, TH, TIMELESS, TNFRSF14, TRAF2, TRPM4, TSPEAR, ULK1, UNK, VAPA, VPS72, WDR77, WNT9B, XRCC1, ZFYVE1, ZNF229, ZPR1, ZRSR2

Column: mmc5.xlsx-h_all_v2022_1_Hs_symbols-Unnamed_1057
Genes (127): A4GALT, ADAM15, ADIPOR2, AKAP1, ANKRD49, ANXA9, APTX, ASIC5, ATG10, ATP10A, AUP1, BAG1, BAK1, BCAR3, BMI1, BMP8B, BRAF, BRS3, C4B_2, CASP9, CAV3, CCDC51, CCL11, CCL2, CCNE2, CCNJ, CDHR1, CEMIP, CEP126, CHFR, CLEC1A, CNOT12, COL18A1, CYBRD1, DNAJB14, DSEL, EIF2S2, EPB41L5, EPX, GOLPH3, GPR88, H4C9, HAUS2, IRAK1, KAT6A, KIF20B, LIF, LRRC8D, LYAR, MAFB, MAPK13, MAPKAP1, MARCHF2, MCOLN1, MED12, MLX, MOSPD1, MRGBP, MYO18B, NANOG, NEIL1, PCDHGC5, PF4, PHIP, PHOX2B, PINK1, PITX2, PLEC, POFUT3, PPARG, PPP1CC, PPP3CB, PROC, PRR5, PRR7, PSENEN, PSMD4, PTBP1, PTPRC, PTPRD, PURA, RAB5B, RECK, RIPK2, RMI1, ROCK2, ROR1, RPL5, RPS3, RPTN, SALL1, SCARF1, SEMA3F, SF3B5, SF3B6, SFRP1, SFTPB, SLAMF7, SLC12A2, SLC17A6, SLC8A1, SMURF1, SRSF4, ST8SIA4, SV2A, TAP2, TBC1D24, TCP1, TDO2, TIAM1, TNFRSF19, TRAF5, TRIP4, TTBK1, TUBA8, UBA1, USP44, USP47, VASH2, VPS13C, WASL, WT1, XRCC5, YARS2, YY1, ZEB1, ZNF230

Column: mmc5.xlsx-h_all_v2022_1_Hs_symbols-Unnamed_1058
Genes (124): ABCG1, ACOT13, ADTRP, AFAP1L2, ALS2, ATP10A, ATP2C2, ATP8B1, ATP8B2, AXIN2, BMPR1A, BUB1, C1QBP, C4BPA, CALM1, CASQ2, CAV1, CAV2, CCAR2, CCL13, CCL3, CCNB1, CCND2, CDC42, CDCA8, CLEC1B, CLK4, CLSTN2, CNDP2, DEK, DERA, DLG5, FADD, FEZF2, FXR2, GATB, GDAP2, GJC2, GLB1, GPAT3, H2AC14, H2AC20, HERC6, HGS, IFNA13, JADE1, KAT6A, KCNK10, KIF17, KLHL25, KRTAP10-9, LARGE1, LGR4, LIG4, LRRC8C, MARCHF7, MINDY3, MRPS23, NDNF, PARP14, PCDHGC4, PDGFC, PDSS2, PHB1, PID1, PITX3, PNMT, PPBP, PPP2R5B, PRKAA1, PROS1, PSMD9, PTCD2, PTCH1, PTK2, PTPRD, PTPRJ, PURB, QRICH1, RAB6A, RBM4B, ROBO3, ROR2, RPL26, RPS6KL1, RTKN, SBF1, SECISBP2, SERPINF2, SHQ1, SLAMF1, SLC25A22, SLC30A10, SLC9A1, SLF1, SLX1A, SMC6, SNX14, SRSF6, SRY, SSPN, STC2, SYDE2, TAPBP, TBC1D3F, TCF12, TDG, TGFB1, TLR10, TLR7, TMC7, TMEM127, UTRN, WDR1, WNT3A, WNT5B, XBP1, XCL2, YWHAE, ZFAND4, ZFX, ZNF232, ZNF253, ZP4

Column: mmc5.xlsx-h_all_v2022_1_Hs_symbols-Unnamed_1059
Genes (124): ABCB4, ACTG1, AIDA, APIP, APTX, ATP10D, ATP13A4, ATP8B2, BCL10, BIK, BMP2K, BMP7, BMPR1B, C1RL, C4BPB, CCL14, CCL4, CDK1, CDK5R2, CENPU, CEP57, CLIP1, CTC1, DDR2, DGCR2, DIP2B, DNAAF2, DSN1, DYNLT3, EIF2AK2, ESYT2, FZD7, GAL3ST2, GKN1, GRHL2, GRIP2, H2BC3, IFNA17, IFT57, IL38, INO80D, KHSRP, KRTAP1-5, LIMK1, MAML2, MED13, MEPCE, METTL16, MMRN2, MRPL39, MTMR14, NAV3, NCOR1, NDUFAF5, NEURL1, NEUROD4, NIPAL2, NLRP2, NOG, NRDE2, PALB2, PEX1, PHF10, PKNOX1, PLCD4, PLIN1, PLPP2, PPARA, PPP1R1B, PPP2R3C, PPT1, PRKAA2, PRLR, PSMD5, PTEN, PTPN1, PTPN11, PTPRA, PTPRJ, PTPRZ1, PXYLP1, RAB13, RGS9, RIOK1, ROPN1, RPLP1, RSPO3, RTN4R, RXFP3, SCYL1, SERPINB9, SFRP2, SGPP1, SLC18A1, SLC23A1, SLC8B1, SMOC2, SMURF1, SNAP23, SPATC1L, SRSF7, SS18, SYP, TADA2B, TCF15, TCHP, TGFB1I1, THAP1, TMBIM6, TMEM126B, TMTC1, TREM2, TRIM56, TUSC3, UGGT2, USO1, VASP, XRCC5, ZFP36, ZFR, ZFY, ZGPAT, ZMIZ1, ZNF236

Column: mmc5.xlsx-h_all_v2022_1_Hs_symbols-Unnamed_1060
Genes (122): ACSS2, ACTL8, ADGRB1, ALDH8A1, ANXA9, ATOH8, ATP10D, AVP, AVPR2, BAG6, BANK1, BMERB1, BMP4, BMP8B, BMPR2, BTRC, C1QA, CADM3, CALCR, CASZ1, CAV3, CCDC134, CCL15, CCL5, CD3E, CEMIP, CHST7, CPA5, CSRNP3, CXCL16, DBF4B, DNAJC3, DYNLT2, E2F8, EIF2A, EPPK1, FOXH1, FOXO4, FTO, GARNL3, GBA3, GCNT3, GJC2, H2AC16, IL36R, ISLR2, KRTAP10-10, LSM7, LYRM4, MED12, MPV17L2, NCAPG2, NCK2, NCOA1, NCOR2, NFAM1, NGLY1, NIBAN2, NLGN3, NR1H4, NSD1, NUMA1, OTUD5, PANK2, PAX8, PEX6, PHB1, PLAG1, PLK1, PLPP7, PPARG, PPP2CA, PPP2R1A, PPP3CA, PRNP, PROP1, PRRT1, PTK2, PTPRZ1, RAB11FIP3, RAB17, RAB27B, RAP2C, RCN3, RNF126, RNF31, RPS2, RPS6KA5, S100A8, SDC1, SERPINB13, SHARPIN, SLC18A2, SLC22A17, SLC35E1, SLC37A3, STN1, TAC1, TERT, THAP4, THOC2, TIMP1, TLR7, TMEM127, TMEM161A, TNFRSF11A, TNMD, TREM2, TRIM49D1, TSG101, TTBK1, UBB, USO1, VAV1, XYLT1, YES1, ZFP36L1, ZNF185, ZNF322, ZNF354A, ZNF711, ZRANB1

Column: mmc5.xlsx-h_all_v2022_1_Hs_symbols-Unnamed_1061
Genes (122): ADGRG6, ADPRS, AGGF1, APOLD1, AVP, B3GNT5, BAD, BBS1, BBS2, C12orf43, C17orf75, C1QB, CADPS, CAMKK1, CAPRIN2, CASZ1, CCL16, CCL7, CCND3, CDC42, CEMIP, CFAP46, CLTRN, CREBZF, CYBRD1, DDR1, DDX60, DEFB132, DNAJC17, DYNLT1, ECSIT, ELMOD3, ELOVL6, FTMT, FZD3, G6PC3, GGNBP2, GLRA3, GRXCR2, H4C5, IFNA4, IL18R1, INPP5E, ITCH, KMT5C, KRTAP12-2, LAMTOR3, LGMN, LSM8, MAPK1, MBD2, MINDY1, MTRF1, MYO19, NCF1, NDUFA13, NELFE, NFRKB, NLGN4X, NLRP12, NPLOC4, NR1D2, NSD3, NSRP1, NUMBL, NYAP2, PCGF2, PFAS, PHC3, PIK3CA, PIK3R3, PLA2G2F, PLAGL1, PLPP3, POLR2D, PPEF2, PPP3CB, PRCP, PRKACA, PRKAG3, PROX1, PSMD7, PTAFR, PTPN13, PTPN5, PTPRC, RAB5C, RFWD3, RIMKLB, RPS3, S100A9, SEH1L, SFSWAP, SLC18A3, SLC25A3, SLC34A1, SLC7A5, SLK, SLX4, SPINK7, STAT1, TACR2, TAS2R5, TBL1XR1, TCF21, TEX11, TFAP2A, TIMP2, TLR8, TMEM175, TMEM255A, TNFRSF10B, TNFSF18, TRIB3, TTC3, VCL, VIPAS39, VSIR, YWHAG, ZFP1, ZNF606, ZNF655

Column: mmc5.xlsx-h_all_v2022_1_Hs_symbols-Unnamed_1062
Genes (125): AARS2, ACTC1, ACVR1, ADM2, ANO1, ANTKMT, APPL2, ARMC5, ASAH2, ATG16L1, ATP8B1, B3GNT2, B3GNT7, BAK1, BICDL1, BMP7, BMPR1A, BMPR2, C1QC, CAMP, CCL17, CCL8, CCNE1, CD84, CDA, CDH1, CDKN2AIP, COG6, CPSF3, CRYL1, CYP7B1, DCUN1D5, DENND4C, DOC2B, DPM3, ECSCR, EIF4EBP3, ERAP2, FAM20A, FANCL, FASTKD3, GLIS2, H2AC8, HIF1AN, HKDC1, HSD17B6, HTRA1, HVCN1, IKBKE, IKZF4, IL17RC, KLHL1, KLRF1, LBH, LMO4, LRP8, MAGT1, MAPK3, METTL3, MFSD2A, MLX, MYADM, NR4A3, NSD3, OMD, PAGR1, PALS1, PCID2, PEX5, PHEX, PIK3CB, PLA2G10, PLAGL2, PLXNA4, PMAIP1, PPIA, PPP2CB, PPP3R1, PRDM1, PRLR, PSMD8, PTAFR, PTH, PTPRB, PTPRD, PXN, RAB22A, RAB44, RAC2, RASAL3, RNF135, RPS4X, S100A10, SCEL, SEMA5B, SHH, SLA2, SLC12A6, SLC15A3, SLC38A1, SLC4A10, SLC8B1, SOCS1, SOCS3, STAT3, TAC3, TESC, TFAP2B, THAP11, THOC7, TIMP3, TRPV6, TTI2, TTLL7, TUSC3, TXNDC5, USP17L24, VANGL2, VEGFA, WNT3A, YTHDF1, ZFP36, ZNF174, ZNF426, ZNF71

Column: mmc5.xlsx-h_all_v2022_1_Hs_symbols-Unnamed_1063
Genes (122): ABCB11, ACBD3, ADAMTS12, ADAMTS3, AKIRIN2, AMN, AP3B1, ARHGEF40, BCL11A, BFSP1, BMPR1B, BPIFA1, BUB1B, CACNB2, CASP9, CCL18, CCL19, CCNF, CEBPD, CEP55, CHAC1, CHTF8, CLIP4, COA8, CTC1, CUL3, DDRGK1, DMRTC2, DNAJC1, EIF4ENIF1, EPX, EZR, FERMT1, GINS4, GRHL3, H4C4, HHIP, IKZF5, IRS2, JAM2, JPH3, KLF4, KREMEN1, LAMTOR1, LGR4, MAP1S, MAP3K13, MARF1, MED12, MLXIPL, MUL1, MUS81, NDRG2, NDUFA12, NLRC4, NPLOC4, NT5C1B, NUP214, OGN, PAX8, PFKFB1, PHLDB2, PIGR, PIM1, PLEKHN1, PLOD3, PLPP6, PML, POLR2G, PPIB, PPP1R9B, PRNP, PSEN1, PSMD9, PTCH1, PTEN, PTGS2, PTN, PTPRC, PTPRF, RAN, RETREG1, RNF130, RNF40, ROPN1, RPS6KB1, SCO2, SEMA4A, SEMA7A, SKI, SLC12A2, SLC30A10, SLC4A10, SLC8B1, SOCS1, SPDL1, STARD9, STAT5B, SUSD4, SYNPO2L, TACR1, TBC1D14, TEAD1, TEX264, TFAP2C, TIMP4, TMED10, TMEM108, TMEM38B, TNFRSF10A, TNR, TRPM3, USP17L5, VASH2, VNN1, WBP11, WDR83, ZC3H12A, ZDHHC12, ZNF35, ZNF77, ZSCAN5A

Column: mmc5.xlsx-h_all_v2022_1_Hs_symbols-Unnamed_1064
Genes (120): ACKR4, ADAMTS2, ADIPOR1, ADTRP, APPL2, ARHGEF2, ATL2, ATXN7, CA2, CAMSAP3, CASP10, CASQ1, CAT, CCL19, CCL20, CDKL2, CENPQ, CHTF8, COQ10B, CYTL1, DBF4B, DIRAS2, DMRTB1, DOCK10, DRGX, DSCC1, EIF5B, FA2H, FGF16, FZD5, GRHL2, GZF1, H2BC21, H2BC7, IFT74, INPP5E, IRX6, JPH3, KATNBL1, KLRC4, KRTAP1-3, LAMTOR3, LGR5, LRRC8E, LUC7L3, LYNX1, MACIR, MAML3, MAVS, MIB1, MTMR9, NAA50, NREP, OGFOD1, OPA1, OVOL2, PBRM1, PEA15, PFKFB2, PIGM, PIH1D1, PIK3CD, PKD1, PLPPR2, PLSCR1, PMS1, PRKACB, PRKCG, PROC, PRR5, PSEN2, PSMD10, PTEN, PTHLH, PTK6, PTPRC, PTPRG, PTPRH, RAB5IF, RANBP1, RETN, RPS6KB2, SERPINA6, SFRP1, SKIL, SLC14A2, SLC4A10, SLC52A1, SLIT3, SMAD1, SMARCA5, SNAI2, SNX6, SPHK1, SPPL2A, STAT6, TACR3, TBC1D3F, TEAD4, TEK, TFAP4, TLR8, TLR9, TMF1, TPBG, TRIM14, TRIM15, TRMT10C, TRPM3, TRPM4, TTC21B, TTYH1, UBA52, ULK1, USP53, UTP23, VANGL1, VCPKMT, VIM, YJU2

Column: mmc5.xlsx-h_all_v2022_1_Hs_symbols-Unnamed_1065
Genes (117): ABHD5, ACVR1, ACVR2A, ADAMTS1, ADPRS, ALPK3, ALS2, APPL2, ASCC2, AVPR1A, BAX, BBS4, BCL10, BMP2, BMPR2, BRMS1L, BZW1, C4A, CALM1, CASQ2, CCL2, CCL20, CCL21, CDH2, CEP63, CERK, CFB, CNOT11, CNTN2, COA8, DEK, DMRTA2, DOCK8, DOK4, EIF3H, FBXO31, GALR3, GJD2, GRPEL1, H2BC8, H3C7, HAO1, HAVCR2, IRX3, KANSL2, KIRREL1, LHX3, LIMS2, LRP1, MAP3K20, MGARP, MICAL3, MMRN2, MRPL45, MS4A6A, MUC13, NAA16, NDE1, NR2F1, NUMB, OPHN1, ORAI2, PBXIP1, PDGFRA, PFKFB3, PID1, PIK3CG, PKD2, PLA2G7, PLAC8, POMGNT2, POU3F4, PPIA, PPP2R1A, PRKAA1, PRODH, PRRX1, PSEN1, PSG9, PTPRJ, RAB7A, RALA, RANBP2, RGPD5, RNF31, RPS9, SCYL2, SELENOS, SEMA5A, SFRP2, SGK1, SHARPIN, SLC25A40, SLC4A10, SMARCA2, SMPD1, SRSF9, SUDS3, SULT1E1, SVEP1, SYNGAP1, TCAP, TEAD3, TIA1, TNF, TRAK2, TRIP11, TRPV1, TTI2, TTYH1, UBA52, UBB, XPO5, ZBED4, ZFP90, ZNF250, ZNFX1

Column: mmc5.xlsx-h_all_v2022_1_Hs_symbols-Unnamed_1066
Genes (120): ACTR6, AFG2B, AMBRA1, ARFGAP1, ASCL3, ATP7A, AVPR1A, B4GALT6, BCAS3, BDNF, C4B, CALD1, CARS2, CASP1, CAV1, CBL, CCDC134, CCDC186, CCDC88A, CCL21, CCL24, CCL3, CCNG1, CD4, CFLAR, CLRN2, COG6, COMMD5, CRTC3, CTNNBL1, DHFR, DLL4, DMRT3, DMRTA1, DYNLL1, DYRK2, EFHC2, EFHD1, ELL3, FBXO11, GOLPH3L, HAVCR2, HOOK3, IL21, IRX1, IRX6, JPH3, JPH4, KCNIP4, LITAF, LRRC4C, LTA, MAPK8, MECR, MRPS21, MRS2, NDNF, NDRG4, NELFA, NETO1, NLGN2, NLRC4, NR2F2, NUP214, OVOL1, PCBP3, PCGF2, PDE2A, PDGFRL, PFKFB4, PGAP3, PHAX, PHIP, PHLDB2, PIK3R1, PKHD1, PLGRKT, PMEPA1, PNPT1, POMK, PPM1A, PSD2, PSMB11, PSMB9, PSMD11, PSRC1, PTK7, PTPRK, PTPRO, PUM1, RAB1B, RAB29, RANGAP1, RHBDF1, RIF1, SAR1A, SELENOK, SFRP4, SHCBP1, SLC35B4, SMARCA4, SMN1, SNAI2, SNCA, SOHLH2, SPAG9, STIM1, SUPT20H, SUPT7L, TBXA2R, TEF, TIAL1, TNFAIP1, TRPM7, TTBK1, UBC, UQCC1, WAS, YJU2, ZC3H10

Column: mmc5.xlsx-h_all_v2022_1_Hs_symbols-Unnamed_1067
Genes (117): AFAP1L2, ALG10, ARHGAP22, ARNT2, ARTN, AVP, B2M, B4GALT5, B4GALT6, BAX, BHLHE41, BID, BMP15, CACNA1A, CACNG8, CAMK1G, CAV3, CBLB, CCL22, CCL7, CCNG2, CDK5RAP2, CDK5RAP3, CHMP6, CKMT1A, CLTRN, CRIPTO3, DAGLA, DEFA3, DHX16, DNAI4, DOK4, DUSP22, ELP6, EPC1, FAAP100, GARNL3, GEMIN2, GJD2, GREB1L, H2AC4, H2BC7, INTS5, IRX3, KIF17, LMBR1L, LMF1, LTB, MAPK9, MKKS, MRPL24, NANOG, NKX6-2, NPEPPS, OXCT1, OXR1, P3H2, PBRM1, PDGFRB, PER3, PFKL, PFN1, PINK1, PIP, PLAUR, POU4F1, PRAMEF33, PRDM14, PRIM2, PRKAA2, PROP1, PSENEN, PTPRM, RAPSN, RDH11, RPUSD4, S100A8, SCX, SECISBP2, SECISBP2L, SH3GL2, SHTN1, SINHCAF, SKAP2, SLC12A8, SLC25A16, SMARCA4, SMARCB1, SMN2, SOCS3, SOCS6, SOD1, SORCS2, SOX18, SPG11, SPRY4, STK3, TAOK1, TCEAL7, TCP11, TFAP2A, TFDP2, TIMP4, TIPIN, TMEM39A, TNFAIP3, TNFSF10, TSC1, UBA1, USP30, VAMP8, WDR41, WIZ, XRN1, YTHDF2, ZDHHC18, ZNF770

Column: mmc5.xlsx-h_all_v2022_1_Hs_symbols-Unnamed_1068
Genes (117): ABHD17A, ACTG1, ADM2, AKIRIN2, AP3D1, APPL2, ARV1, AURKB, B4GALT5, CACNG7, CASR, CBS, CCDC186, CCL11, CCL23, CCL25, CCNH, CELF4, CERS4, CHPF2, CLMP, COQ4, CPNE5, CTDSP1, CUL4A, CUL5, DCDC2, DYNLT1, EIF4A3, ELL3, FBXW7, FIGNL1, FXYD1, GOLGA5, GOLGA8N, GPR65, GPRC5B, H2BC10, H2BC13, H2BC6, HPF1, HYAL2, INAVA, IRX1, KIF4B, LGMN, LRTM1, LTBR, MAPK10, MCU, MED29, MID1IP1, MLLT10, MON1A, MRPL43, NCOA3, NLGN2, NR1D1, ORAI2, P2RX7, PANK2, PARP10, PBK, PER2, PFKM, PIN4, PITX3, POLDIP3, POU4F2, PPP2R5B, PRAMEF19, PSKH1, PSMD12, PSRC1, PTGIR, PTH, PTPRO, RAB1A, RAB2B, RAD23B, RARA, REEP4, RGMA, RNF112, RUNX1, S100A9, SH3GL3, SLAMF1, SLC24A3, SLC25A16, SLC39A4, SMARCC1, SMC6, SMO, SNRK, SORL1, SPDL1, SRSF6, STK4, SYT13, TAOK2, TBX19, TESC, TFAP2B, TFEB, TGFB1, TMEM223, TNFRSF1B, TRAPPC14, TSC2, TTLL6, TWF1, UBA7, VAMP4, VPS35, WNT4, YES1

Column: mmc5.xlsx-h_all_v2022_1_Hs_symbols-Unnamed_1069
Genes (117): ADGRB3, AGPAT3, APOBEC3B, ARRDC3, AURKA, AVP, AVPR1B, AXIN2, BHLHE41, BICC1, BMP4, BRF2, CACTIN, CALM2, CAPN5, CARNS1, CCL13, CCL24, CCND3, CD244, CD6, CEP192, CHD7, CLTRN, CTAGE9, CXCL6, DDRGK1, DERL1, EFL1, EIF2B4, EXOSC5, FAM20C, FBH1, FXYD3, GORASP1, GPR65, H2BC10, H4C1, HSP90B1, HTRA1, IFT122, INSIG2, KCNIP4, KIF18A, KLHL13, LTF, MAK16, MAP1S, MAP2K1, MATR3, MED28, NAA40, NDST3, NOA1, P2RY12, PAFAH1B1, PFKP, PIGY, PIK3R3, PINX1, PKHD1, PKM, PMS2, POU1F1, POU4F3, PPP1R14D, PPP2R5C, PRAMEF20, PRKAR1B, PRKCA, PRKCQ, PSMD13, PTGS2, PTPRR, RAB14, RAE1, RAG1, RARRES2, RECK, RGL2, RIC1, RIPK2, RMND1, RNF139, RPL41, S100A10, SCYL1, SEMA4C, SEMG1, SERPINH1, SLC19A3, SLC24A3, SLC9A7, SLIT2, SMOX, SNAP25, SOS1, SOX17, STARD13, STX16, SYNPO2L, TASP1, TBX18, TFAP2C, TGIF1, TGM2, TMOD1, TP63, TRAF3IP3, UBE2A, UBL5, YWHAB, ZC3H8, ZDHHC14, ZNF236, ZNF322, ZNF479

Column: mmc5.xlsx-h_all_v2022_1_Hs_symbols-Unnamed_1070
Genes (114): ACVR1B, AIMP2, ANO1, ARFGAP2, ARL8B, AZU1, BAG6, BAZ1B, BICD1, BRIX1, C3, CALM2, CANX, CCDC102B, CCL25, CDK14, CDKL5, CLDN1, COASY, COX4I2, CTIF, CUL5, CYP3A43, DCHS1, DEFA1B, DNAJC24, DUSP22, E2F8, EIF1AD, EIF2B3, FADD, FBXO44, FBXW7, FZD1, GATAD2B, GDA, H2AC17, H2BC4, HMGN5, HSD17B12, IL23A, INAVA, KIF17, KLHL12, KLHL22, KRTAP21-3, LHX2, LRP8, LRRK1, LY9, MAGEB17, MAP2K2, MAP4K2, MASTL, MMP23B, NCAPG2, NFKBIZ, NOX4, ORAI1, PDXP, PECAM1, PIH1D1, PLA2G1B, PLEC, PLP1, POU2AF1, PPEF2, PPP1CA, PPP3CA, PRKAA1, PRKAB1, PRKCB, PRRX1, PSME1, PTPRS, RAG2, RASA1, RASL11B, RNF114, S100A12, SEMA4G, SEMG2, SERPINB7, SFTPB, SHH, SMARCC2, SNCB, SNX6, SOX9, SPINK7, STRADA, STX10, TET1, TFAP4, THRA, TMEM167B, TNNC2, TRAF2, TRIM68, TTC12, TTF2, TTYH3, TUFM, UBE2B, VPS18, WLS, WNK2, WNT3A, XCL1, YBX3, YWHAE, ZC3H12A, ZDHHC13, ZNF445

Column: mmc5.xlsx-h_all_v2022_1_Hs_symbols-Unnamed_1071
Genes (120): AADAT, ABHD6, AGBL2, AKIRIN2, ALS2, AMIGO1, ANGPTL8, ATP6V1A, AVPR1B, BECN1, C1GALT1, C3AR1, C4BPA, CACNA2D1, CALM3, CCL21, CD180, CGNL1, CHMP3, CHRD, CHST11, CLTCL1, CNGB3, CPNE6, CRACR2A, CUL5, CX3CL1, CXCL6, CYP4F2, DHX29, DIABLO, EIF2B2, ELSPBP1, EP400, EPC1, EXOSC9, FUT3, FZD6, GP1BA, GRHL2, H2BC21, H4C2, HMGN5, IL21, INPP5K, KLHL25, KRTAP25-1, LATS1, LDB2, LYAR, MAPK12, MBD5, MPV17L2, MTFR1L, NAA15, NOG, PAN2, PCID2, PEF1, PID1, PLAGL1, PLCZ1, PLSCR1, PNPT1, POU2F1, PPP1CB, PPP1R15B, PPP3CB, PPT2, PRKCD, PSME2, PVR, PXK, QARS1, RAF1, RARA, RASAL1, RASGRF1, RBM11, RBM4, RCBTB1, RIC1, RIOK3, RNF7, SFTPC, SHC1, SHOX2, SLC44A4, SLC6A1, SMARCD1, SMYD2, SNCA, SPINK1, ST3GAL1, STK11, SURF2, SUV39H2, TENM2, TF, TFCP2, THRB, TMEM108, TMEM33, TNKS2, TNNC1, TP53I13, TRIM63, TULP1, TUT7, TWSG1, UBASH3B, UBE2D1, ULK4, WDR19, YWHAG, ZBED2, ZCCHC3, ZDHHC16, ZNF407, ZNF419

Column: mmc5.xlsx-h_all_v2022_1_Hs_symbols-Unnamed_1072
Genes (122): ACP4, AJUBA, ALG2, ANKZF1, APPL2, ASAH2, AXL, BCL2, BUD13, C4BPB, CACNB1, CALD1, CASTOR1, CCDC40, CCL24, CEP44, CHD7, CREB3L2, CRLF1, CSPP1, CSRP3, CXCL11, DSCAML1, EIF2B5, EXOSC10, FANCI, FZD7, GPR108, H2BC15, H3C10, HAO2, HELZ, IFT74, IL33, KCNQ4, KLF10, LAX1, LGR6, LHX9, LOXL3, LY75, MAFK, MAIP1, MAP4K2, MARCO, MASTL, MTRF1L, MYH7B, MYLK2, NECTIN1, NR2F1, NSFL1C, NSMAF, NUB1, ORAI1, PARP9, PGK1, PGR, PHIP, PICALM, PLAGL2, PLXNA1, POU2F2, PPCS, PPFIA1, PPP1CC, PPP3CA, PPP3CC, PPP4R3B, PRKCA, PRODH, PTH, PTPN1, RAB20, RALB, RARA, RARB, RASSF10, RBFOX1, SDC4, SELENOP, SERPINB3, SERPINE1, SFTPD, SHFL, SHH, SHISA7, SLAMF9, SLC12A5, SLC19A3, SMARCD2, SNCA, SNCG, SNX3, SPTBN4, SRC, ST3GAL2, STARD5, SULT2B1, SURF6, TADA3, TBC1D24, TBX20, TFEB, TFR2, THAP7, TLR9, TM4SF5, TM9SF2, TNFRSF11A, TNFSF12, TNNI1, TRAF4, TRHR, TTLL7, UBE2D2, UQCC2, USP36, VPS11, WDR82, YWHAH, ZNF74

Column: mmc5.xlsx-h_all_v2022_1_Hs_symbols-Unnamed_1073
Genes (118): ACER3, ACTN2, ADAM15, ADAM22, AGTRAP, AJUBA, AMIGO1, ARHGAP24, ARL8B, BRAF, C1QBP, CASP4, CCL5, CCNA2, CCNB2, CPSF2, CPTP, CST7, CX3CL1, CXCL12, CXCL5, DCXR, DENND1A, DEPDC1B, DGAT1, DHX37, DNAJC14, DOCK5, EHMT1, ELOVL1, ENPP3, EPS8L3, FEZF2, FHOD3, FOSL1, FSCN1, FZD6, HECW2, HJURP, HS6ST1, KAT14, KIF9, KYAT3, LIN28A, LYAR, LYN, MAPK9, MARK4, MIF, MOB1B, NAT10, NECTIN2, NEK11, NHERF1, NKD2, NKX1-1, NR2F2, OGT, OTUD7B, PAK1, PARPBP, PGAP4, PGK2, PGLYRP1, PHF5A, PIGR, PLAAT4, PLAUR, POLE3, POU3F1, PPP2CB, PRKAB2, PRKCD, PSEN1, PTGS2, PTK2, PUM3, PUS7, RAC1, RAD51D, RALGDS, RARG, RASIP1, RDX, REG1A, RPS28, SAP130, SEC24C, SELENOS, SHANK3, SHB, SHISA9, SIAH1, SKIC8, SKOR2, SLC44A4, SLC7A3, SLX4, SMARCD3, SOCS5, SPPL2B, SUV39H1, SYK, SYNJ2BP, TAS1R2, TFRC, TICRR, TMSB4Y, TNFSF14, TNIP2, TNNI2, TSG101, TSHB, UBE2D3, VPS18, YWHAZ, ZDHHC6, ZNF750
